Paper: PMC7902765
Source: Rummagene, which extracts columns of genes from supplementary tables. Genes are given as human symbols even where the study used another organism, and not in the table's order.

Column: fonc-10-614487.nxml--miRNA
Caption: miRNA group and 10 mRNAs in HPV+ miRNA group were obtained and shown in **Table 2**  Targeted mRNA of the survival-related miRNAs for HPV+ and HPV− HNSCC patientsmiR-16-1-3pUSP25ITSN2SLITRK4DUSP5WDR26CSMD1HOXA10BCL11AmiR-493-3pmiR-605-5p
Genes (8): USP25, BCL11A, CSMD1, SLITRK4, HOXA10, WDR26, ITSN2, DUSP5
